Paper: PMC2807430
Source: Rummagene, which extracts columns of genes from supplementary tables. Genes are given as human symbols even where the study used another organism, and not in the table's order.

Column: 1476-4598-8-130.nxml--Gene_symbol
Caption: In the qRT-PCR analysis of the 68 genes, 2**3**  qRT-PCR verified differentially expressed genes between GS 6 and GS 8-10ANXA5APLP2COL1A2CRIM1ECHS1HMGB1MAP3K5NGFRAP1NPM1NUB1PDIA3PLA2G2AROCK1TEGTTMEM16GTMEM69TRAF4VCANVCPVDAC1
Genes (20): TMBIM6 MAP3K5 TMEM69 COL1A2 CRIM1 ANO7 APLP2 TRAF4 ANXA5 ECHS1 HMGB1 PLA2G2A NUB1 BEX3 VCP PDIA3 ROCK1 VCAN VDAC1 NPM1
